Paper: PMC8800246 (part 3 of 3)
Gene lists read by software from the paper's tables and supplementary files (Rummagene). Names were converted to human gene symbols, whatever the organism studied; row order is not kept.

Column: 13287_2022_2726_MOESM1_ESM.xls-Additional_file_1-Ensembl_ID
Caption: profile at different time phases during the osteogenic differentiation of BMSCs, we analyzed the GSE806**1**  Additional file 1. The data of differentially expressed genes (DEGs) in osteogenic differentiation of MSC at 12h with that at 0 h. the result identified 592 DEGs in this group
Genes (588): CPEB1, FIP1L1, UGP2, MYO16, CSPG4, LRRC1, RNF150, MAFB, IRAK3, OXSR1, NEXN, NR2F1, BMP6, RGMB, MNS1, ARHGEF19, DNAJA1, DNAJB6, DMD, CDH15, SERTAD4, PDXK, UBE2E3, C11orf87, ADRA1B, ENDOD1, RPL14, PLAT, FZD8, FAM43A, SORT1, BRINP1, HOXA9, ITPRIP, PSAT1, CNN2, GK5, SH2B3, UBE2E2, FERMT2, THBS2, CFAP69, SSBP2, ZDHHC9, OMD, ELL2, MEDAG, PDE4B, PLXNA2, FOXN3, USP53, CIDEC, TUT4, OXTR, AHSA1, NAV2, TMEM158, SLC22A23, PDGFRB, ANKRD37, DDIT4, LXN, HSPD1, HK2, HSPA9, SOCS5, CREB5, PRDM8, TXNIP, FPR1, ADAMTS1, TCEAL1, SLC9A7, CTNNB1, CARD10, DAAM2, KLF15, PIP4P2, FAM20A, DACT1, MAP4K4, PIGY, LRRN3, PRKD1, ST3GAL5, FKBP5, RCAN1, WASF3, IRF2BPL, SEC14L2, CDC42EP5, SVIL, ADGRG1, SEPTIN9, PRRG1, ADARB1, FNBP1L, RFX5, HPCAL1, HSPB1, MAD2L1, CHMP1B, EDN1, ESM1, TMEM131, TMTC1, NDNF, HMOX1, LOXL4, FRMD6, MYO1C, STX1A, HPS5, COPZ2, CDK4, INSIG1, UGCG, ABL1, FST, KRT34, TIMP4, FLG, TNFRSF19, HIP1, VASN, CH25H, SPRY1, AKAP13, TEX2, FAIM, TIPARP, SBDS, CCND1, HSPB7, APCDD1L, RUNX1, CALCOCO2, NGF, TRNP1, SWAP70, LDB2, LRIG1, CXXC5, YBEY, PKIA, WWTR1, C1orf198, UBE2F, SASH1, IER3, STAT4, CMTM8, NREP, DBNDD2, TNFRSF11B, GPC4, PPARG, NDP, ADORA1, DKK1, TMEM200A, ANXA2, TSC22D3, DCBLD2, KIAA1217, ARHGEF3, ENAH, DDOST, PDHA1, LFNG, COL11A1, DUSP23, IMPA2, AMPH, PRDM16, RASL11A, MAMDC2, FSTL3, CRISPLD2, IFIT1, LRRC17, SYTL2, RAB7B, VEGFC, DCLK1, RASD1, MRPL47, RAB23, CIART, TIPE3, NTM, SYT15, ZFYVE21, RABGAP1, NRP1, BNC2, NCEH1, ATP1B1, ARHGAP39, SMAD3, CRY1, FHOD1, ARPC3, C1GALT1, MT1M, EIF4A2, NCOA7, ENO2, ENC1, ABLIM3, PTX3, IGF2BP3, RASSF7, EXT1, KCNMB1, FADS1, ITSN1, IRAK2, CDH2, ID3, DUSP1, ALDH1A3, NEDD4, CARMIL1, TYMS, CCDC34, PLPBP, DIXDC1, GBE1, RASSF1, CEBPD, GREM1, CLIC3, ADD3, PTGER4, IGF1R, NLGN4Y, PITHD1, CERS6, CXCL12, ANGPTL2, MIOS, GPR68, OSMR, ANGPTL4, HSPB2, FMO3, IFI27L2, RBM12, SH3RF3, ARHGAP22, UGDH, ITGA2, ELOC, RGS2, DDX10, ADAMTS5, NETO2, CAMK2N1, LMOD1, TP53I3, SHISA2, GPM6B, EXOG, FGD1, EVI2A, SNUPN, HSPH1, CFLAR, KCNK6, MCTP1, MCTS1, FRZB, INKA2, SIX1, COPS8, CBLB, IRAK1, CPED1, NFIA, WHR1, PRDX6, SAA1, ARRDC2, COMP, DCUN1D3, GEM, ELF1, EPSTI1, WNT5B, RAF1, TMBIM1, FSCN1, SMARCC2, LMCD1, KCNK2, WNT5A, LYPD1, VSIR, PDK4, IFI16, OXCT1, KBTBD11, FOXQ1, SOCS1, IGFBP7, DUSP5, RBPJ, SLC4A4, ZFP36L2, PSPH, GLDN, FOXD1, PTK2B, ATOH8, AACS, P3H2, GSE1, DSP, GABBR2, SSB, E2F7, NFIL3, PROSER2, PDE7B, SP110, ZNF622, MYO1D, PRUNE2, TCEAL4, NHS, ADM, NEK7, TPM2, NFKBIA, GDF15, BAMBI, GPER1, PPP1R14A, SLC38A2, GTF2F2, ZNF423, ACSL1, DOCK10, PODXL, RAB11FIP3, RARA, TPST2, KCNH1, DLX1, BCL3, MLLT11, MAP3K6, TIMP3, SVEP1, TYMP, STXBP5, GCHFR, PRC1, LGR4, CTSL, TLE3, GPX7, HS3ST3A1, SEC14L1, PITX1, TNFAIP6, SEMA4B, MT2A, HBEGF, COL8A1, ARHGAP10, LEPR, RFX1, CISD1, TMEM204, IGFBP5, PAPPA, HERC4, TM4SF1, BORCS7, ASNS, RAMP1, EMP1, STK38, RPS27A, TCEAL3, KCNJ2, MYADM, CD44, IKBIP, PDLIM7, IL6, CMBL, ABCC4, CCL2, TNFRSF10B, MT1E, STAT1, PTPRK, APOL2, ACTC1, RASA1, FAM20C, VCAM1, CCN2, RNF144B, PLOD2, ICAM3, EFHD1, LARP6, VEGFA, RGS4, MRGPRF, FLRT2, KLF6, EVA1A, ACKR3, ACTA2, MT1A, GPRC5A, GJA1, SLC26A6, GAS1, PLAU, SGSH, CPA4, MSRB1, RAB3IL1, CDC25B, KYNU, SMOX, ANKRD1, ALOX5AP, GLRB, GLS, VCL, RNF115, NTN4, CABLES1, RAB27B, POLR3C, ATP1A1, TENT5A, CUL4B, AOX1, CYB5A, NSMF, NCKIPSD, PHLDA2, MAMLD1, IRS2, FBLN5, ID2, CHST7, STK40, HAS2, EBF3, MALL, ADAMTS6, KRT19, PRKCA, CTNNAL1, TSC22D1, IL21R, CSE1L, NXPH3, CTSB, RAB11FIP1, CCN4, SLC46A3, SLC7A5, CCDC107, PTPN14, SOX9, C2CD2, PIK3R1, MRPS6, PSD3, JUN, DRC4, CREB3L2, PTGER2, BDNF, SMC4, PHLDA1, IRX3, FOSL1, IFNE, IFI44, DDX5, PCK2, TP53BP2, HSPA5, GPAT4, ADGRL2, GCLM, KCNB1, SAC3D1, CRYAB, GDF5, SLC3A2, PPFIBP1, DEPP1, LIMA1, OAF, FAM171A1, KLHL5, LPXN, MAOA, FOXO3, EGFR, STAMBPL1, NRIP3, DDIT4L, ALDH1B1, PTN, TUBB2A, SYNJ2, LIMS2, SLC2A12, CLASP1, GADD45A, WBP1L, MT1X, PPP1R3C, ODC1, RALGDS, DRAP1, ARL4C, CLDN14, BMAL1, TACSTD2, TRAK2, PER3, S1PR3, LMO4, ERRFI1, NRG1, SERTAD2, NET1, ITGA10, COX7A1, ITGA5, OSBPL5, DDR2, ZBTB16, PLEKHA1, TRA2B, ADAP1, TENT5B, ARL4A, ABCA1, FZD4, OLAH, BDKRB1, NCKAP5, LAMA4, OLFML2B, ZEB1, TXNDC9, SLC14A1, PDGFRA, DIAPH2, ZMIZ1, DBI, MT1G, LHFPL2, HIF1A, FOXO1, IRS1, PPFIBP2, PRR7, OPN3, RRM2, MOK, GADD45B, HSPB3, HSP90AA1, ZBED5, ALPK2, AKR1B10, PDLIM1, GCLC, BHLHE40, RGCC, RPS27, RFC5

Column: 13287_2022_2726_MOESM1_ESM.xls-Additional_file_1-GeneName
Genes (589): CRYAB, CYB5A, TACSTD2, RFX5, LRRC1, DCBLD2, PPFIBP2, TIMP3, TCEAL3, ADARB1, KCNK6, PDLIM7, UBE2E2, LOXL4, OAF, KRT19, MCTS1, NRG1, TMTC1, UGP2, AACS, FMO3, MAD2L1, NR2F1, ICAM3, LIMS2, BAMBI, DSP, ACSL1, BDKRB1, KCNMB1, PPP1R3C, ZNF423, MT1E, CDH2, RPL14, APCDD1L, ZMIZ1, MYADM, FZD4, FPR1, KCNK2, TXNDC9, IER3, SEMA4B, ARHGEF19, LYPD1, NAV2, SSB, P3H2, HIP1, UGCG, TEX2, FLG, CLASP1, ALDH1A3, RAMP1, HSPB3, MLLT11, ITSN1, STK40, DUSP5, CDH15, RNF115, SAA1, CTNNAL1, RASA1, ZFYVE21, IGF2BP3, TYMP, NETO2, RGS4, EDN1, EGFR, KRT34, HSPA5, MAMDC2, NFIA, CUL4B, OLFML2B, GEM, SLC14A1, GREM1, SP110, FOXO3, PDE7B, ID2, PTPRK, BNC2, EIF4A2, RASL11A, LRIG1, PTGER4, RARA, VSIR, TPM2, ITGA10, HK2, FHOD1, SLC3A2, EVA1A, BRINP1, CREB3L2, FSTL3, ATOH8, RPS27A, E2F7, PIK3R1, ZDHHC9, ADAMTS6, LMCD1, TCEAL1, CFAP69, CARMIL1, HBEGF, TMBIM1, RBM12, DDX5, FOSL1, KIAA1217, HPS5, TENT5B, MALL, AOX1, SOD2, FSCN1, TRAK2, AKAP13, SERTAD4, MRPS6, CISD1, S1PR3, COX7A1, THBS2, ACKR3, MCTP1, NHS, IKBIP, PDGFRA, SOCS1, TNFRSF19, GPR68, UBE2E3, TIPE3, RAB3IL1, ACTA2, NGF, CFLAR, CIDEC, EPSTI1, IMPA2, DNAJA1, TYMS, PSPH, PRC1, CMBL, CPA4, EFHD1, GPRC5A, RASSF1, STX1A, VEGFA, ITPRIP, ADD3, BMAL1, PRKCA, GDF15, CAMK2N1, PRDM8, CHST7, IGF1R, NTM, LPXN, IGFBP5, C11orf87, APOL2, BCL3, CRISPLD2, OLAH, ADGRL2, YBEY, PITX1, IFI16, CXCL12, LFNG, TSC22D1, ID3, NDNF, MIOS, PLPBP, ENAH, DIXDC1, CCDC107, AMPH, MYO16, CTSB, PLAT, HIF1A, PTK2B, LDB2, CLIC3, PDK4, VEGFC, PRRG1, ELOC, NET1, DKK1, DAAM2, GABBR2, ZBED5, OMD, GPAT4, IRF2BPL, FKBP5, PKIA, LMOD1, TM4SF1, TMEM200A, RAB27B, IRS2, SLC26A6, ARRDC2, PDGFRB, CCN2, ZNF622, RAB7B, COL8A1, ARHGEF3, ARL4A, ADAMTS5, KYNU, TP53I3, LRRC17, RFC5, GPC4, CALCOCO2, PER3, NSMF, ATP1A1, TSC22D3, ALDH1B1, ALPK2, CSE1L, TMEM131, INSIG1, SSBP2, ALOX5AP, TMEM204, RBPJ, ADRA1B, OXSR1, COPZ2, GSE1, IFI27L2, GJA1, HSPD1, CREB5, SYTL2, ANXA2, C2CD2, STAMBPL1, NRIP3, DUSP23, PIGY, ENO2, FERMT2, MYO1C, RALGDS, CNN2, BDNF, DDX10, FAM20A, IRAK3, PRDM16, SIX1, WHR1, IL21R, JUN, CSPG4, GDF5, C1GALT1, CIART, SEC14L2, GPER1, NEK7, FAM43A, PSD3, CTNNB1, SH3RF3, NCKIPSD, SWAP70, TNFRSF10B, CABLES1, CCDC34, ADAP1, ZFP36L2, ITGA5, DDR2, RCAN1, RAF1, GADD45A, HSPA9, CLDN14, RAB11FIP3, SMAD3, CTSL, FAM171A1, HPCAL1, USP53, FOXN3, IRAK2, NCKAP5, SOCS5, NDP, TUBB2A, ZEB1, AHSA1, TRA2B, LARP6, GLRB, MT1M, FBLN5, PHLDA1, STAT1, PRR7, ADAMTS1, GTF2F2, SH2B3, SNUPN, RPS27, FAIM, STK38, SMC4, KLF6, HERC4, FOXQ1, BORCS7, FNBP1L, SLC9A7, FRMD6, SLC46A3, ACTC1, PITHD1, PODXL, WNT5B, IFIT1, PAPPA, KLHL5, RGCC, VCAM1, DRAP1, GADD45B, FADS1, MNS1, FOXO1, RNF150, LXN, PTN, SLC22A23, CHMP1B, CEBPD, MAP4K4, FLRT2, NRP1, NEDD4, IRS1, RASSF7, NFKBIA, LHFPL2, IRAK1, BMP6, HMOX1, MAMLD1, SYNJ2, OXCT1, KBTBD11, TRNP1, PTGER2, HOXA9, HSPB2, PLEKHA1, ARHGAP10, ASNS, GAS1, KCNJ2, ITGA2, OSMR, TMEM158, ATP1B1, UBE2F, GCHFR, HAS2, INKA2, COPS8, UGDH, DEPP1, ARHGAP39, STAT4, TNFAIP6, IL6, HS3ST3A1, PPP1R14A, DCUN1D3, GLDN, AKR1B10, GCLM, CERS6, MT1G, SLC7A5, TLE3, SERTAD2, FGD1, TIPARP, IFNE, GPM6B, POLR3C, MEDAG, ANKRD37, NFIL3, SMARCC2, RUNX1, CBLB, DBI, PRKD1, NEXN, PLOD2, PPARG, MOK, TPST2, LGR4, FAM20C, LAMA4, MRPL47, MT2A, ELL2, PLAU, ANGPTL2, KCNB1, RRM2, NCEH1, ODC1, GLS, DDIT4L, MAP3K6, ARPC3, CDC25B, PDE4B, PDHA1, MSRB1, SLC4A4, CCND1, WWTR1, SEC14L1, ARHGAP22, GCLC, TIMP4, ARL4C, COL11A1, COMP, MRGPRF, SVIL, LMO4, SGSH, MT1X, ADORA1, SORT1, TP53BP2, OXTR, MYO1D, PDLIM1, LIMA1, PLXNA2, DCLK1, CDK4, CCL2, HSP90AA1, NREP, PPFIBP1, PROSER2, NTN4, ST3GAL5, DOCK10, SYT15, SHISA2, GK5, ANKRD1, CD44, DBNDD2, OSBPL5, ABCC4, KLF15, WNT5A, IFI44, ENC1, DLX1, CH25H, TNFRSF11B, EXOG, EMP1, HSPB1, HSPB7, PCK2, DMD, PSAT1, ABL1, FRZB, PIP4P2, SLC38A2, SASH1, ZBTB16, RASD1, ESM1, WASF3, DNAJB6, VCL, FOXD1, FIP1L1, RAB23, TCEAL4, LRRN3, PDXK, MT1A, DDOST, SLC2A12, ERRFI1, RABGAP1, RFX1, PTX3, BHLHE40, RGMB, SMOX, DDIT4, ELF1, NXPH3, SEPTIN9, OPN3, STXBP5, NLGN4Y, MAOA, TUT4, IRX3, IGFBP7, WBP1L, PRUNE2, CARD10, NCOA7, CRY1, PRDX6, DUSP1, SVEP1, DIAPH2, TENT5A, PTPN14, EXT1, GBE1, ABCA1, C1orf198, FST, ANGPTL4, EBF3, ADGRG1, KCNH1, RNF144B, FZD8, HSPH1, ADM, EVI2A, CDC42EP5, CXXC5, ENDOD1, VASN, ABLIM3, RGS2, DRC4, SAC3D1, MAFB, CPEB1, TXNIP, PHLDA2, SOX9, GPX7, SPRY1, CCN4, RAB11FIP1, CMTM8, SBDS, CPED1, LEPR, DACT1

Column: 13287_2022_2726_MOESM2_ESM.xls-Additional_file_2-Ensembl_ID
Caption: the GSE80614 dataset. We compared differentially expressed genes (DEGs) at different differentiation time points (1**2**)  Additional file 2. The data of differentially expressed genes (DEGs) in osteogenic differentiation of MSC at 1 d with that at 0 h. the result identified 762 DEGs in this group
Genes (753): RAB11FIP1, SRSF5, CCN2, EGFR, ADH1A, NAV1, PRIM1, KRTAP1-5, AKAP13, MT1X, ASPM, SORT1, ERRFI1, IFI27L2, IFNE, KCNB1, VASP, GPC4, NGF, DBI, CLEC3B, MYADM, DDIT4, SERPINE1, NCEH1, HMGA1, MLLT11, MYO1D, SWAP70, SDC1, SLC46A3, DCTN1, ZMIZ1, TEX2, LRRN3, RAC2, GK5, APCDD1L, NFKBIA, ENOSF1, GLA, SH2B3, HERC4, GSN, IMPDH2, CD24, RRM1, SERTAD2, AAMDC, ZEB1, KIF20B, CDKN1C, ENAH, SPINT2, BIN1, TMTC1, TXNIP, NT5C2, CNN1, KHDRBS3, ITGA1, CHST7, KCNK2, MAFB, PRKCA, CNN2, FMO3, MAP3K7CL, TOP2A, HSPB7, CKS1B, RHOBTB3, LPXN, ARRDC2, IGF2BP3, MARCKSL1, ADAMTS5, OSBPL5, LMCD1, CALB2, VEGFA, IFI44, ITGBL1, ARHGEF19, BDNF, TENT5A, PTN, CHCHD7, ITGA10, PRC1, VASN, RFTN1, NETO2, TCEAL3, TFPI, TCEAL1, LRIG1, SVIL, CAMK2N1, GAS1, BAMBI, MYO16, ASB5, CTSB, MMP23B, TPD52L1, NMB, PINK1, PLOD2, VAMP8, ALDH6A1, SPRY1, FHOD1, DBNDD2, LEPR, CCND1, PRDM16, LIMS2, MAMLD1, NTN4, NET1, FOXO3, PSAT1, PER2, HAS2, FTH1, MAGED2, FAIM, ARHGAP44, ITSN1, GADD45A, LHFPL2, HMMR, LIMCH1, BZW1, FOSL1, SLC26A6, CTNNAL1, OMD, FBXL5, LXN, PAICS, NCOA3, HPS5, SEPTIN5, SHISA2, SLC4A7, MOCS1, VCL, PLK4, PLPBP, ITGA2, CMTM8, SAA1, SELENOM, SLIT2, NUDT18, HOXA9, PRICKLE1, CBLB, TPR, COX7A1, CYTH3, ANXA2, DDX10, CFD, CH25H, ALDOC, PER3, CIART, PCOLCE2, NEDD9, HSPB1, SLC9A7, SCNN1A, IER3, AXL, SH3RF3, RAB23, GAS6, DCUN1D3, ADGRL2, JAG1, TSC22D1, TMPO, MCFD2, RGMB, DCLK1, CERS6, AKR1B10, MAOA, LAMB1, CEBPD, ZFYVE21, DUSP1, PDXK, ERCC2, C2CD2, LARP6, PODXL, LFNG, COPZ2, CDC42EP5, ITGA5, PPARG, DPYSL3, SLC44A1, NR2F1, SMAD3, CNKSR3, KIF20A, MAP4K4, ME2, KRT81, ACTC1, DDIT4L, FAM171A1, GGT5, PDGFC, GDF5, SSBP2, SVEP1, SCARA3, HIPK2, NIBAN1, HK2, ASPH, APOL2, FKBP5, DDX39A, CBFB, NTM, CENPM, SLC1A3, TST, CRABP2, NAV2, MCM3, PTTG1, SLC14A1, MORF4L2, MAD2L1, MME, SMTN, UGDH, RPS6KA2, YPEL2, KBTBD11, HIP1, RTL8C, PLAC8, BHLHE40, PRRX1, NCAPG, OLFML2A, CABLES1, PHGDH, AHNAK, SPHK1, NCKAP5, RASA1, GHR, LRRC1, ZBTB16, UGP2, DMD, MSANTD3, PC, HEG1, MYL9, TNIP1, GLS, ZFP36L2, KRT34, TIMP4, CPEB1, AHI1, MATN2, ATOH8, WHR1, RBPJ, ARPC1B, SCRN1, IGFBP3, RBM3, FNBP1L, PDGFRL, AHSA1, SBSPON, FOXN3, TPST2, GPX7, COL8A1, GSTK1, ARF5, BCL3, DEPP1, MAPKAPK3, PROSER2, CLIC3, PCDH7, IRAG1, MYO1C, SOCS5, EIF4G2, TNFRSF10B, PTK2B, COL15A1, FST, CRYAB, GTF2F2, ORC6, F2RL1, ID3, MID1, CLDN11, PDE7B, SYNJ2, CCDC107, THNSL2, RNF141, GCHFR, FZD5, COPS8, RAF1, FOXO1, GPNMB, CISD1, DCN, AKR1C4, TMEM47, ACTA2, FAM177A1, TAX1BP3, IGF2, TMEM131, CRISPLD2, GPR68, RGCC, NPAS1, HACD1, IGFBP2, UHRF1, ANKRD37, SQOR, B3GALT2, TYMS, MPC1, NEXN, OXTR, FBLN5, RASSF1, PDGFRA, CCL2, ARF4, RABGAP1, H2AJ, POFUT2, ENDOD1, COL12A1, MT1M, LYPD6B, TLN1, RCAN1, TP53I11, RAB7B, ADAMTS1, KLF9, BRIX1, BTG2, MT1A, TNFAIP6, TENT5B, ARL4C, STEAP1, XYLT1, EXOG, LGR4, ARL6IP5, LHFPL6, PRKD1, NT5E, HNMT, ABCA1, TBL1X, MFAP5, OLFML3, RCAN2, PPFIBP2, CFAP69, UQCRC1, FBN2, PPP1R14A, GPRC5A, ENC1, KYNU, ABCC4, BCL6, GLRX, PORCN, PLAAT3, PDGFD, KCNMB1, C11orf87, EVA1A, PALLD, SYTL2, SLC22A23, YPEL3, SIX1, JUN, ALCAM, HIF1A, HRCT1, GAP43, RHOB, STMN1, CCDC9B, MT1E, OPN3, ACSL4, FUT8, C1orf198, VGLL3, FGF2, UBE2E3, BMP6, STK38, WNT5A, PTGER4, TUBB2A, PSD3, MT1G, RNF144B, KHDRBS1, HSPB2, SOX11, LRRC17, WFDC1, DTWD1, ANKRD1, GTF2H5, BDKRB1, STAT4, NRP2, JAM2, SELENOP, AKR1C3, SORBS1, TGFB2, PIK3R1, FAM20C, PPFIBP1, SUSD2, EFHD1, ANXA6, QPCT, DHRS3, DUSP23, ANGPTL2, LASP1, GASK1B, FPR1, GFPT2, ADRA1B, MAP1LC3A, DHX9, RUNX1, FOXD1, FAM222B, FZD8, RGS4, PLAT, FZD4, ABL1, ANGPT1, DSP, RRM2, PRDM8, SPIN4, PRKAG2, DCK, ADGRG1, UBR3, HSPB3, RRAS, IGF1R, KLF15, H2AZ1, ID1, ALDH1B1, HPCAL1, MCM7, DACT1, RAMP1, CCDC34, CEP41, GADD45B, TMEM45A, SLC7A5, ESM1, AMPH, ARPC3, COMP, CIDEC, SERTAD4, ADAP1, ING2, AOX1, CENPF, HSPA9, LAYN, MYO6, FRZB, ENO2, TMEM204, ELF1, CEP55, PTX3, IRS2, MCM4, IMPA2, FCMR, ANG, ERCC1, CENPK, STX1A, CREB3L2, COL11A1, SGK1, PRUNE2, TAGLN, TRAK2, PGM1, TACSTD2, THBS2, KCNJ2, MAP2K2, SLC7A1, PNP, KRT7, OLAH, HES6, USP53, UBE2F, RAB13, ZFP36, CA12, SORBS3, COLEC12, LAMA4, SLC20A1, CALCOCO2, TYMP, NRG1, DOCK10, MXD4, MCM10, WWTR1, PTPN14, E2F7, ASNS, YIF1B, EPSTI1, NAV3, SMC4, WLS, TP53I3, KCTD20, ABCA8, MSRB1, SMS, GDF15, FHL1, NXN, SBDS, CXCL12, CPA4, OXSR1, TIPE3, ODC1, TRNP1, TMT1A, NPR3, TNFAIP3, EVI2A, SRSF2, RNF115, KRT19, DDOST, SASH1, VSIR, DAPK1, EXT1, NDP, MPZL1, PLAUR, HBEGF, GCNT1, SMOX, GLDN, TXNRD1, SLC38A2, MACIR, LMO4, SMYD3, VCAM1, TUBB3, TRIP13, BIRC5, KCNK6, CDK4, BCAT1, LYPD1, CKB, PHLDA1, TMBIM1, NRP1, ADM, TUBB2B, ELL2, GPM6B, MTARC1, DLX1, SPDL1, RGS2, HSPH1, GPER1, PMP22, DUSP5, HSP90AA1, CHSY3, CARD10, HSPA5, PCLAF, CTSL, CDCA4, TPM2, ROR1, RAB27B, RAVER2, ANGPTL4, KLHDC3, LY96, FAM43A, VEGFC, SERPINB2, ALDH1A3, TM4SF1, ACTG2, HJURP, SOX9, ANXA10, IRS1, CKAP2, ANTXR2, LEPROT, PRNP, APOD, DSTN, ACKR3, PDLIM7, SORBS2, LDB2, ZNF395, EPS8, RASSF7, ABI3BP, DCAF6, KCNMA1, IL6, PLAU, CCN1, BCAT2, PTPRF, FEN1, IL7R, WASF3, MALL, TGM2, RASL11A, CSE1L, FSTL3, KLF6, PPP1R3C, CFLAR, INSIG1, NSMF, PDE4B, PLXNA2, SLX9, DNAJA1, NEK7, PFKP, BEX1, PTGER2, TMEM150A, LRRFIP2, ST6GAL1, TSPAN18, STAT5A, HS3ST3A1, DCBLD2, PKIA, DDAH1, ARHGEF3, ADARB1, FOXQ1, ISG20, HSPA2, LMOD1, EBF3, SLC2A12, CITED2, RTL10, MAP2K3, MCCC1, NUAK1, COLGALT2, C1GALT1, GJA1, NFIX, PTGIS, TFPI2, STAMBPL1, TSC22D3, ARHGAP22, LIMA1, CD44, COL6A1, PDLIM1, CYB5A, LEP, SSB, MT2A, TMEM200A, CCNYL1, FLG, PRR7, CDKN3, DHRS7B, HACD2, PNMA2, CLASP1, CPM, ANLN, SIRPA, ADAMTS6, TCEAL4, FAM89A, IGFBP5, CSRNP1, MEDAG

Column: 13287_2022_2726_MOESM2_ESM.xls-Additional_file_2-GeneName
Genes (755): BCL3, MAOA, TST, CSE1L, ARPC3, MYADM, DCTN1, C1orf198, CHSY3, PLAC8, SPHK1, LRIG1, ADAMTS1, WLS, MYL9, GLA, TGFB2, DMD, IGFBP3, PGM1, IFI44, RCAN2, TP53I11, BIRC5, THNSL2, GSTK1, RAB23, NRG1, NAV3, FAM177A1, ACTC1, CEP41, TMBIM1, ASPM, DUSP1, ABI3BP, ADAMTS5, SLC4A7, ACTA2, OSBPL5, BCAT1, TNFAIP6, PRKD1, ARPC1B, ADARB1, TPD52L1, SVEP1, SRSF2, SORBS1, HSPB7, PLOD2, NGF, NPR3, DDIT4, PDGFC, CNKSR3, HES6, HPS5, CTSL, KHDRBS3, FRZB, PRDM16, YPEL2, DCUN1D3, CEP55, MCM3, RFTN1, HMMR, TUBB3, AKR1C3, GPR68, SSBP2, GDF15, STAT4, KRT19, ANLN, SLC44A1, HSPH1, ITGA2, STAMBPL1, COPZ2, THBS2, FMO3, LHFPL2, VGLL3, TFPI, IRS1, COX7A1, PMP22, NRP1, PINK1, ADAP1, SHISA2, GJA1, TP53I3, SLC20A1, CENPM, TNFRSF10B, GLRX, BZW1, HAS2, IGFBP5, PSAT1, ARHGEF3, DBI, MOCS1, LIMCH1, ANXA2, LARP6, UHRF1, KCNK2, NMB, PRKAG2, FAM20C, ANKRD37, MARCKSL1, CLDN11, TMTC1, GAS1, MT1X, NFIX, PDGFD, FOXO1, OXTR, MID1, VEGFA, SGK1, ITGA10, NCKAP5, RASSF1, FZD8, CREB3L2, LMO4, ZFP36, PTK2B, ADAMTS6, RASA1, CXCL12, SASH1, STAT5A, CCDC34, DOCK10, MALL, ALDH6A1, LAMA4, PDE4B, PRIM1, GHR, DUSP23, ID1, MAP4K4, TLN1, SIX1, SPRY1, LEP, ABCC4, SORBS2, VASP, TENT5B, DBNDD2, CISD1, FHL1, LRRC1, TMEM204, IGF2BP3, MLLT11, PORCN, MCM4, HRCT1, LYPD6B, MCM10, TRNP1, MAP1LC3A, ARL6IP5, PRDM8, PRICKLE1, CKS1B, SLX9, PDLIM1, GSN, APCDD1L, NRP2, WWTR1, PCOLCE2, LEPR, PLAUR, TCEAL4, TBL1X, PPARG, EXOG, LRRC17, EVA1A, CLASP1, SPIN4, NT5C2, MME, APOD, UBE2F, DHRS7B, EVI2A, MORF4L2, AKR1C4, ADM, KCNMB1, HIP1, MT2A, ORC6, KCNJ2, HSPB2, FAIM, HBEGF, TPR, RAB11FIP1, CNN2, TMT1A, FOXN3, TPM2, ARHGEF19, CSRNP1, ANGPT1, TCEAL3, CCN1, IMPA2, PTTG1, SMYD3, NEK7, SMTN, MAFB, CAMK2N1, PLAT, SLC22A23, TMEM131, PRKCA, CABLES1, ACSL4, PFKP, MYO16, TM4SF1, TAGLN, INSIG1, CENPF, KLHDC3, CFAP69, LRRN3, JUN, CIART, OMD, ZBTB16, MAP3K7CL, MT1E, RAF1, PNP, RNF115, ABCA8, CTNNAL1, LAYN, SERPINE1, ANTXR2, ANXA10, RUNX1, GPX7, FHOD1, CITED2, PTPN14, PLAU, MXD4, SDC1, RASSF7, MMP23B, LIMS2, TMEM45A, WASF3, ADRA1B, CHCHD7, ARHGAP22, ISG20, GAS6, EPS8, KRT81, MAP2K2, DLX1, PER3, MPZL1, FEN1, COL8A1, ENOSF1, SCNN1A, PRNP, DNAJA1, SQOR, PROSER2, BHLHE40, CPM, RHOBTB3, ERRFI1, CH25H, TFPI2, SH3RF3, RRM1, CARD10, IGF2, HSPA9, HJURP, SH2B3, ZFYVE21, BMP6, FUT8, SPINT2, SMAD3, PLPBP, CD24, ZFP36L2, LMOD1, SOX11, SYNJ2, COL15A1, RAC2, ARL4C, ASNS, LGR4, FSTL3, NETO2, SIRPA, AOX1, C2CD2, LASP1, LDB2, RGS4, DDAH1, LXN, IL6, KLF6, CDK4, ANXA6, RBM3, ALCAM, VASN, MYO1C, COL12A1, MCM7, OLFML2A, LY96, MPC1, FOSL1, UGP2, TIPE3, PCLAF, ODC1, MACIR, PHGDH, SERTAD4, COLEC12, PPP1R3C, ELF1, ADGRG1, TSPAN18, HACD1, MT1M, SVIL, POFUT2, CEBPD, FNBP1L, TNFAIP3, GPNMB, MYO1D, PDXK, KLF9, EGFR, NPAS1, ABCA1, QPCT, HERC4, ASPH, EPSTI1, NDP, WNT5A, ERCC2, PPFIBP2, LAMB1, TMEM200A, PC, RGS2, SLC7A5, PSD3, NCEH1, EBF3, CHST7, SERTAD2, TSC22D3, PDGFRA, DEPP1, TOP2A, PCDH7, MEDAG, CKB, PRRX1, RNF144B, CALB2, IMPDH2, RBPJ, CCDC9B, ZEB1, NUDT18, XYLT1, VAMP8, SERPINB2, COL11A1, TUBB2B, WFDC1, RAB13, DDX39A, SLC2A12, HPCAL1, MFAP5, CDKN1C, RGMB, RPS6KA2, IL7R, CRYAB, LHFPL6, ELL2, CDC42EP5, PPFIBP1, JAM2, PODXL, DHX9, CDCA4, BCAT2, DUSP5, PLK4, SYTL2, RAB7B, ESM1, PPP1R14A, VCAM1, KRT34, ITGBL1, MATN2, ING2, ARF4, CALCOCO2, FTH1, RRAS, CCL2, FOXO3, CCNYL1, USP53, AHSA1, TIMP4, TRIP13, MTARC1, HOXA9, CKAP2, CLIC3, ROR1, PAICS, STX1A, NEDD9, DCN, FBXL5, OPN3, MAD2L1, OLAH, CPEB1, CPA4, PLAAT3, ANGPTL4, LEPROT, TGM2, MYO6, GADD45A, APOL2, ERCC1, IGF1R, DDX10, SAA1, GCHFR, DCK, PDE7B, DDIT4L, NT5E, RNF141, ENDOD1, AHI1, FGF2, HSPB3, KBTBD11, GASK1B, ST6GAL1, MAPKAPK3, ACKR3, ZMIZ1, FAM89A, KRT7, DSP, CNN1, YPEL3, KIF20B, JAG1, FOXQ1, ME2, FAM43A, ID3, LRRFIP2, SOX9, NTM, FCMR, HS3ST3A1, ADGRL2, AAMDC, SBDS, CYTH3, SLC14A1, SMOX, COPS8, BDNF, ALDH1B1, UQCRC1, GLDN, ALDH1A3, MT1G, PRUNE2, NET1, STEAP1, SORT1, GDF5, BEX1, PHLDA1, SELENOM, RASL11A, NAV1, HIPK2, DHRS3, SLC7A1, ITGA1, FPR1, KLF15, OLFML3, DDR1, FLG, ENC1, KCNB1, FOXD1, GTF2F2, TXNIP, HNMT, GPER1, NSMF, SLIT2, SLC9A7, SCRN1, TCEAL1, GLS, CRISPLD2, CLEC3B, ITGA5, B3GALT2, SORBS3, FAM171A1, ABL1, DPYSL3, DACT1, IGFBP2, SEPTIN5, SPDL1, CIDEC, ENO2, FZD4, C11orf87, MAMLD1, VCL, RRM2, KYNU, TMPO, ANG, WHR1, CDKN3, NCAPG, RAVER2, CD44, RABGAP1, PLXNA2, LPXN, EFHD1, VSIR, IFNE, GPM6B, PKIA, SSB, COLGALT2, HIF1A, TXNRD1, KIF20A, ITSN1, CCND1, LIMA1, GADD45B, MCCC1, PDGFRL, NXN, DCAF6, LYPD1, CA12, TMEM47, FBN2, PTGER4, MAP2K3, C1GALT1, KCTD20, CRABP2, NR2F1, GTF2H5, OXSR1, EIF4G2, H2AZ1, COL6A1, RTL8C, STMN1, GPC4, EXT1, GFPT2, BDKRB1, DDOST, SUSD2, NUAK1, VEGFC, PTN, TYMS, SLC26A6, HSPA5, IER3, AKAP13, DAPK1, MAGED2, DSTN, HSPA2, AMPH, SLC46A3, IRS2, GAP43, RAB27B, STK38, ALDOC, KHDRBS1, SMC4, CBLB, ENAH, TACSTD2, GGT5, F2RL1, FAM222B, ANKRD1, GK5, BAMBI, CFD, DCBLD2, HK2, SWAP70, TSC22D1, YIF1B, BRIX1, CYB5A, NFKBIA, COMP, SBSPON, NCOA3, PER2, PIGW, CBFB, UGDH, KCNK6, H2AJ, RCAN1, PTGIS, HMGA1, SCARA3, ARRDC2, SOCS5, NIBAN1, DCLK1, GPRC5A, CFLAR, RGCC, UBE2E3, BTG2, PRR7, CCDC107, CMTM8, PTPRF, HSPB1, FST, RAMP1, SELENOP, AHNAK, TPST2, UBR3, FKBP5, NTN4, IRAG1, HACD2, AXL, HSP90AA1, TAX1BP3, CTSB, KRTAP1-5, ANGPTL2, PNMA2, NAV2, TRAK2, RTL10, IFI27L2, BIN1, ZNF395, LFNG, NEXN, FZD5, MSANTD3, RHOB, MSRB1, PIK3R1, TEX2, ATOH8, TUBB2A, TNIP1, TMEM150A, PTGER2, TYMP, DTWD1, SLC1A3, GCNT1, ADH1A, PRC1, TENT5A, CERS6, ACTG2, E2F7, HEG1, CENPK, PALLD, BCL6, ARHGAP44, PTX3, CCN2, PDLIM7, FBLN5, SMS, ARF5, ASB5, LMCD1, MT1A, SLC38A2, SRSF5, MCFD2, KCNMA1, AKR1B10
